Source: Rummagene, which extracts columns of genes from supplementary tables. Genes are given as human symbols even where the study used another organism, and not in the table's order.

Genes (7): ATP5PF, F2, F3, F5, F7, F8, F9
Column: main.nxml--No; main.nxml--Index
Caption: index perspective. The 10-fold CV approach during function selection is used in this work. **Table 10**  The numbers of selected featureEBSO-SVMF1F2F3F4F5F6F7F8F9

Paper: PMC8483978
